Paper: PMC13739570 (part 3 of 3)
Gene lists read by software from the paper's tables and supplementary files (Rummagene). Names were converted to human gene symbols, whatever the organism studied; row order is not kept.

Column: Table8.xlsx-Sheet_1-Phosphorylation_related_genes_AND_Ferroptosis_related_genes_NOT_DEGs_NOT_Glycolysis_related_genes_NOT_Immune_escape_related_genes
Genes (251): ABCA4, ABCB10, ABCB6, ABCC5, ACOT7, ACSL5, ACSL6, ACVR1B, ADAM15, AGPS, AHCYL1, AKAP1, AKR1C1, AKR1C2, ALDH1L1, ALDH1L2, ALOX12, ALOX12B, AMBRA1, AMER1, ANKHD1, ANO1, ANP32B, ANXA3, ANXA4, APOL3, ARHGAP6, ASCL4, ASXL1, ATF2, ATL1, AVP, BCAR3, BCAT2, BNC1, BTN3A1, C19orf12, C1QL3, C1QTNF6, CARS1, CASK, CCDC124, CD82, CDCA7, CDK14, CHAC1, CHMP1A, CHMP6, CIAO1, CISD3, CMKLR1, COPZ1, COX5B, COX7A1, CPLX2, CPS1, CRIM1, CSRP2, CST1, CST4, CSTA, CTSE, CUL9, CX3CL1, CYB5R1, CYP24A1, DDHD2, DDIT4, DDR2, DHODH, DNAJC12, DNAJC9, DPEP1, DPP9, DUSP26, ECH1, EHMT2, EIF4H, EMP1, FADS1, FADS2, FASTKD4, FCN3, FDX1, FFAR2, FHOD1, FKBP2, FKBP3, FOSL2, FOXN4, FTMT, FXYD6, FZD7, G0S2, GABPB1, GALNT14, GCLC, GPX7, GRK4, GUCY1A1, H1-1, HACE1, HCFC1, HDAC10, HDDC3, HDLBP, HIPK3, HIVEP3, HJURP, HMGCS1, HPCAL1, HSDL2, HTR1D, HTR2B, IBA57, ID3, ISCA2, ISYNA1, JAM3, KBTBD7, KDM3B, KLB, KLF15, KLF6, KLHDC2, KPRP, KRT14, KRT16, KRT6A, KRT6B, LANCL2, LCP2, LPCAT2, LPIN2, LRP8, LTBP2, LTBR, MAD2L2, MAP4K4, MCM5, MCOLN1, MELTF, MEMO1, METTL17, MIOX, MITD1, MMD, MPHOSPH10, MRPL19, MSRB3, MYO9B, NADK, NAP1L5, NCOA4, NFS1, NGLY1, NINJ1, NKAP, NLRP7, NSUN5, OTUD1, OTUD5, OTUD6A, PAQR3, PARL, PCDH20, PCDH7, PCSK6, PDE3B, PEDS1, PFDN6, PHKG2, PIAS1, PITX2, PLA2G4A, PLAG1, PLTP, PLXNB2, PM20D1, PNO1, POLE2, POU6F1, PRC1, PRMT3, PROM2, PROX1, PRRX2, PTGER3, PYM1, RB1CC1, RBM15, RBMS1, RETREG1, RHOT1, RNF113A, RPS10, RPS6KB2, SAT1, SAT2, SCUBE3, SEC24B, SELENOK, SELENOP, SERPINB12, SERPINF1, SESN2, SFXN3, SH3BGRL3, SLC11A1, SLC12A5, SLC22A17, SLC31A1, SLC35F2, SLC39A7, SLC39A8, SLC40A1, SLC47A1, SLIRP, SMARCB1, SMG9, SOX15, SPINK2, SPRR1A, SPTBN2, SRXN1, TBCA, TES, TFCP2L1, TFR2, TMEM164, TNFRSF19, TPD52L2, TRIM33, TRIM6, TRIM7, TRPM4, TTC7B, TXNL1, UBE2G2, UBE2J2, UBE2L3, USP3, USP31, UTP11, ZBP1, ZC3H13, ZDHHC16, ZDHHC8, ZNF8, ZRANB1, ZSCAN25

Column: Table8.xlsx-Sheet_1-DEGs_AND_Immune_escape_related_genes_AND_Phosphorylation_related_genes_NOT_Glycolysis_related_genes_NOT_Ferroptosis_related_genes
Genes (17): BCL11B, CCR2, CD200R1, CD244, CD40LG, CXCR3, HLA-DOB, ICOS, IL2RB, KLRB1, PDCD1LG2, PTPN22, SELL, SLAMF6, TIGIT, TLR10, TNFSF14

Column: Table8.xlsx-Sheet_1-Glycolysis_related_genes_AND_Immune_escape_related_genes_AND_Phosphorylation_related_genes_NOT_DEGs_NOT_Ferroptosis_related_genes
Genes (1293): AARS1, AATF, ABCB1, ABCC3, ABCC8, ABCD3, ABCE1, ABCF1, ABCF2, ABCG2, ABL1, ACACA, ACADL, ACADM, ACADVL, ACE, ACE2, ACLY, ACO2, ACP1, ACTA1, ACTA2, ACTG1, ACTN1, ACTN4, ACTR3, ACVR1, ADA, ADAM10, ADAM17, ADCY8, ADIPOR2, ADM, ADORA1, ADORA2B, ADRA2A, ADRB2, ADRM1, ADSL, AFG3L2, AFP, AGER, AGK, AGL, AGO2, AGTR1, AHR, AIMP1, AKR1B1, AKT2, ALDH2, ALDH3A1, ALDH9A1, ALG1, ALK, AMFR, ANAPC4, ANAPC5, ANGPTL4, ANK2, ANKRD13A, ANO5, ANPEP, AP1G1, APAF1, APC, APLP2, APOA1, APOBEC3A, AQP3, ARAF, ARF6, ARFGEF1, ARG1, ARHGEF7, ARID1A, ARIH2, ARL5B, ARL8B, ARNT, ARPC3, ARRB1, ASAH1, ASCL1, ATAD3A, ATF1, ATG16L2, ATG9A, ATOH8, ATP1A1, ATP2A1, ATP2A2, ATP5F1E, ATP5PD, ATP6AP1, ATP6AP2, ATP6V0A2, ATP6V1B2, ATP8B1, ATR, ATXN3, AURKB, AXL, B2M, BAD, BAG3, BAG6, BAIAP2L1, BAK1, BAX, BBC3, BCAR1, BCAT1, BCL2L1, BCL2L11, BCL2L2, BCLAF1, BCR, BCS1L, BDNF, BIN1, BIRC2, BLOC1S3, BMI1, BMP4, BMP6, BMPR2, BOLA3, BRCA1, BTF3, BTRC, BUB1B, BUB3, C3, C4BPA, C5AR1, CALCA, CALCR, CALM1, CALML5, CALR, CAMK2D, CAMK4, CAMKK2, CAND1, CANT1, CANX, CAP1, CAPRIN1, CAPZA1, CARD14, CASP1, CASP3, CASP7, CASP9, CAT, CAV3, CAVIN1, CBL, CCL18, CCL20, CCN1, CCN3, CCND1, CCND2, CCND3, CCNG1, CCT2, CCT7, CD226, CD28, CD34, CD37, CD38, CD4, CD46, CD47, CD63, CD69, CD80, CDC20, CDC25C, CDC37, CDC5L, CDH1, CDH3, CDK2, CDK4, CDK5, CDK6, CDK7, CDK9, CDKN1B, CDKN1C, CDKN2B, CDKN3, CEBPB, CEMIP, CENPA, CEP55, CFH, CFLAR, CGB5, CHAT, CHD4, CHI3L1, CHST14, CHUK, CIP2A, CKAP4, CKAP5, CKM, CKMT2, CLDN1, CLDN6, CLIC1, CLK1, CLN3, CLPTM1L, CLTC, CLU, CNN2, COL4A5, COL6A1, COL6A2, COL6A3, COMT, COPS5, CORO1C, COX10, COX5A, CPD, CPSF6, CPT2, CRAT, CREBBP, CREM, CRP, CRYAB, CS, CSDE1, CSE1L, CSF1, CSF1R, CSF2, CSF3, CSK, CSNK2A1, CST6, CSTF1, CTHRC1, CTLA4, CTNNA1, CTPS1, CTSD, CTSK, CUL1, CUL3, CXCL1, CXCL12, CXCL14, CXCL5, CXCL8, CXCR2, CYCS, CYP51A1, DAPK1, DAXX, DCN, DDB2, DDOST, DDR1, DDX1, DDX17, DDX21, DDX28, DDX39A, DDX39B, DDX3X, DDX5, DES, DHX36, DICER1, DIS3, DKK3, DNA2, DNAH8, DNAJB1, DNAJB12, DNAJB2, DNM2, DNMT3A, DPF2, DPP3, DRD2, DSP, DUSP19, DVL1, DYNC1I2, DYRK1B, DYSF, E2F1, E2F2, EAF2, ECHS1, EDN1, EEA1, EEF2K, EGF, EGLN2, EGLN3, EGR1, EIF2AK2, EIF2B5, EIF2S1, EIF2S2, EIF2S3, EIF3A, EIF3B, EIF3D, EIF3G, EIF3I, EIF4A3, EIF4E, EIF4E2, ELK1, ELK4, EMC1, EMD, ENG, EPHA3, EPHB6, EPO, EPRS1, ERBB3, ERBB4, EREG, ERG, ERO1A, ESRRA, ETFB, ETFDH, ETS1, EZR, F2RL1, F5, FADD, FAH, FAM3C, FANCA, FAP, FAS, FBP1, FBXW11, FCAR, FCER1A, FCGR2B, FCGR3A, FDXR, FECH, FGF2, FGF23, FHL1, FKBP14, FKBP1A, FKBP5, FLG2, FLII, FLNA, FLNC, FMR1, FN1, FNDC3B, FOS, FOXA1, FOXC2, FOXM1, FOXO3, FOXP2, FOXP3, FOXQ1, FOXRED1, FPR3, FSTL1, FTO, FUBP1, FUT7, FZR1, GAA, GABRA1, GAD1, GALE, GANAB, GAPDH, GAPDHS, GARS1, GART, GATA6, GBE1, GCC2, GCDH, GCG, GDF15, GET3, GFAP, GFPT1, GGCX, GHRL, GIGYF2, GLA, GLDC, GLI1, GLO1, GLRX, GLUL, GMNN, GNAI2, GNAI3, GNB2, GNE, GNG10, GNG3, GNL3, GNS, GOLT1B, GPC3, GPT, GRP, GRPR, GSDME, GSN, GTPBP3, GUCY2C, GUSB, GYS1, H2AC14, H2AC20, H2AC4, H2AZ1, H2AZ2, H2BC1, H2BC10, H2BC11, H2BC12L, H2BC13, H2BC14, H2BC15, H2BC17, H2BC18, H2BC21, H2BC26, H2BC3, H2BC4, H2BC5, H2BC6, H2BC7, H2BC8, H2BC9, H3-3A, H3-3B, H3C1, H3C10, H3C11, H3C12, H3C13, H3C14, H3C15, H3C2, H3C3, H3C4, H3C6, H3C7, H3C8, H4C11, H4C12, H4C13, H4C14, H4C15, H4C16, H4C2, H4C3, H4C4, H4C5, H4C6, H4C8, H4C9, H6PD, HADH, HAVCR2, HBA1, HBA2, HBG2, HDAC1, HDAC11, HDAC2, HDAC3, HDAC4, HDAC5, HDAC8, HDAC9, HGF, HHIP, HIPK2, HK1, HK3, HKDC1, HLA-A, HLA-C, HMCN1, HMGA1, HMOX2, HNF1A, HNF1B, HNRNPH1, HNRNPH3, HNRNPK, HNRNPU, HNRNPUL1, HNRNPUL2, HPR, HPRT1, HRAS, HSD17B10, HSD17B4, HSP90AB1, HSPA14, HSPA1A, HSPA1L, HSPA4, HSPD1, HSPE1, HSPH1, HTT, HYOU1, ICMT, ICOSLG, ID2, IER3, IFI27, IFIH1, IFIT1, IFIT3, IGF1, IGF1R, IGF2, IGF2R, IGFBP3, IGLL5, IKBKB, IL10, IL13, IL15, IL17A, IL1A, IL22, IL23A, IL27, IL3, IL32, IL33, IL37, IL4, IL7, IL9, ILF3, IMMT, IMPDH2, INHBA, INS, IPO5, IPO7, IPO8, IQGAP1, IQGAP2, IRAK1, IRF3, IRS1, IRS2, IRS4, ISG15, ISOC2, ITGA3, ITGA4, ITGAM, ITGB1, ITGB2, ITGB4, ITGB7, ITPR2, IVNS1ABP, JAK1, JAK2, JUNB, JUND, JUP, KAT2B, KCNJ11, KCNJ5, KCNN4, KDM4C, KDM5A, KDM6A, KDR, KHSRP, KIF20A, KIF2C, KIF5A, KIT, KLF10, KLF4, KLF9, KLHL9, KMT5A, KMT5C, KNG1, KRT7, KRT8, L1CAM, LAMB3, LAPTM4A, LATS2, LBR, LDB3, LDLR, LEMD2, LEMD3, LEP, LGALS3BP, LGALS9, LIF, LILRB2, LIMA1, LIN28A, LIN28B, LIPE, LMAN1, LMAN2, LMNA, LMNB2, LMO7, LOX, LPAR2, LPAR3, LPL, LRRC59, LTA4H, MACC1, MACROH2A1, MANBA, MAOA, MAOB, MAP2K1, MAP2K2, MAP3K7, MAPK10, MAPK14, MAPRE1, MARCHF8, MARCKS, MARS1, MAX, MB, MBP, MCAM, MCCC2, MCL1, MCM3, MCM7, MECOM, MECP2, MED1, MED13, MET, MFN2, MFSD2B, MGME1, MICA, MICB, MITF, MKI67, MLH1, MLLT3, MLXIPL, MLYCD, MMP1, MMP13, MMP14, MMP3, MMP9, MMUT, MOCS3, MOGS, MRE11, MRPL28, MSH2, MSH6, MSLN, MSN, MST1R, MT-ATP6, MT-CO2, MT-CO3, MT-CYB, MT-ND1, MTAP, MTDH, MTHFD1, MTHFD2, MTO1, MUSK, MYBBP1A, MYBL2, MYBPC3, MYH11, MYH14, MYH6, MYH7, MYL6, MYL9, MYO18A, MYO1C, MYOT, NACC1, NBN, NCAM1, NCK1, NCOA3, NDRG1, NDRG2, NDUFA1, NDUFA10, NDUFA11, NDUFA6, NDUFA8, NDUFA9, NDUFAF1, NDUFAF2, NDUFAF3, NDUFAF4, NDUFAF5, NDUFB10, NDUFB11, NDUFB3, NDUFB9, NDUFS1, NDUFS2, NDUFS3, NDUFS4, NDUFS6, NDUFS8, NDUFV1, NDUFV2, NEFH, NEK2, NEU1, NF1, NFATC1, NFIX, NFKB2, NFYB, NGF, NHERF2, NKX2-5, NLRX1, NME1, NME2, NOC3L, NODAL, NONO, NOS1, NOS2, NOS3, NOTCH1, NPC1, NPM3, NPPA, NPY, NR1H2, NR1H3, NR3C1, NR4A1, NR4A3, NR5A2, NRBP1, NRF1, NRG1, NRIP1, NRP1, NSRP1, NT5C2, NT5C3A, NT5E, NTRK2, NUBPL, NUCLEOLIN, NUDT1, NUDT11, NUDT3, NUMA1, NUP107, NUP153, NUP155, NUP93, ODC1, OGG1, OMA1, OPA1, ORAI1, OSCP1, P2RX7, P2RY2, P4HB, PABPC1, PAICS, PAK1, PAK2, PAPPA, PARP1, PATZ1, PAX5, PAX7, PAXIP1, PBX3, PC, PDCD6IP, PDHA1, PDLIM1, PDS5A, PDZK1IP1, PDZRN3, PELP1, PER2, PFKP, PGK2, PGM1, PGR, PHB2, PHLPP2, PI4KA, PIAS3, PICALM, PIEZO1, PIGU, PIK3C2A, PIK3C3, PIK3CA, PIK3CB, PIK3R1, PIM2, PIM3, PIN1, PIP5K1C, PKD2, PKHD1, PKLR, PKP1, PKP2, PKP3, PLA2G4C, PLA2G7, PLCE1, PLCG1, PLD1, PLEC, PLG, PLK1, PLK4, PLOD1, PLSCR1, PMAIP1, PNP, PNPLA2, POF1B, POLDIP2, POLE, POLG, POLG2, POLK, POMC, POMGNT2, PON1, PON2, POU5F1, PPARG, PPBP, PPIA, PPP1CA, PPP1CB, PPP1CC, PPP1R12A, PPP1R13L, PPP1R9B, PPP2CB, PRDX4, PRKAB1, PRKACA, PRKACB, PRKAG2, PRKAR1A, PRKCA, PRKCD, PRKCE, PRKCG, PRKCI, PRKCQ, PRKCZ, PRKD1, PRKD3, PRKDC, PRKG1, PRKN, PRL, PRMT6, PROM1, PRPS2, PSAT1, PSMA3, PSMA4, PSMA5, PSMA6, PSMA7, PSMB1, PSMB10, PSMB2, PSMB3, PSMB4, PSMB5, PSMB6, PSMB7, PSMC1, PSMC2, PSMC3, PSMC4, PSMC5, PSMC6, PSMD1, PSMD10, PSMD11, PSMD12, PSMD13, PSMD14, PSMD2, PSMD4, PSMD6, PSMD7, PSMD9, PSME2, PSME3, PSME4, PTDSS1, PTK2, PTPA, PTPN14, PTPN3, PTPN6, PTPRZ1, PTTG1, PTX3, PUM1, PXN, PYGL, PYY, QARS1, QDPR, RAB5A, RAB7A, RAC1, RAD21, RAE1, RAF1, RAN, RANBP1, RANBP2, RANGAP1, RAPGEF3, RAPGEF4, RARA, RARS1, RASSF1, RBM5, RBPJ, RCC2, RDX, RELB, REN, RET, RFC3, RFC4, RFX1, RGS1, RHOA, RHOD, RICTOR, RIGI, RMND1, RNASE3, RNF13, RNF2, RNF40, RNF7, RO60, ROCK1, RORA, RPA1, RPE, RPIA, RPL17, RPL23, RPL29, RPL6, RPN1, RPN2, RPS16, RPS18, RPS26, RPS27L, RRAGD, RRAS2, RRM1, RSAD2, RTN3, RUNX1, RUNX1T1, RYR1, S100A10, S100A8, S100A9, S100B, S1PR1, SACK1A, SAE1, SAFB, SALL4, SAMHD1, SCARB2, SCN1A, SCO1, SCO2, SCYL2, SDCBP, SDHA, SDHB, SDHC, SDHD, SEC23B, SEC61A1, SEC61B, SEC61G, SEC63, SELENON, SELP, SENP7, SEPTIN9, SERPINA1, SERPINB5, SERPINE1, SETD2, SFN, SFPQ, SGTA, SHMT2, SIGLEC7, SIK2, SIRPA, SIRT2, SIRT5, SIRT7, SIX1, SKI, SKP1, SLAIN2, SLC10A1, SLC16A1, SLC16A4, SLC16A6, SLC17A5, SLC25A14, SLC25A17, SLC25A20, SLC25A3, SLC25A4, SLC25A5, SLC25A51, SLC25A6, SLC2A1, SLC35G2, SLC37A4, SLC4A1, SLC7A1, SLC7A2, SLC7A5, SLC8A1, SLC9A1, SLC9A3, SMAD3, SMAD4, SMAD7, SMARCA2, SMARCA5, SMC2, SMC4, SMG1, SMPD1, SMURF2, SMYD2, SMYD3, SNAI1, SNRNP200, SOAT1, SORBS2, SOX10, SOX4, SOX8, SOX9, SPAG4, SPEG, SPIN1, SPRY2, SRC, SRP72, SSB, SSR1, SSRP1, STAG2, STAT1, STAT2, STAT5A, STAT5B, STIM1, STIP1, STMN1, STRAP, STS, STT3A, STX1A, SUMO2, SUN2, SUOX, SURF4, TAB1, TAB2, TAB3, TACC3, TAGLN2, TAPBP, TAT, TCF7L2, TCP1, TERT, TFE3, TFF1, TG, TGFBR2, TGM2, THBS1, THOP1, THRB, TIA1, TIMELESS, TIMMDC1, TINF2, TJP1, TK2, TKT, TKTL1, TLR2, TLR3, TLR8, TMEM126B, TMEM201, TMEM41B, TMEM43, TMPO, TMSB4X, TNC, TNFRSF10A, TNFRSF10B, TNFRSF1A, TNFRSF1B, TNFRSF21, TNFSF10, TNFSF13B, TNKS2, TNNI3, TNNT2, TNPO3, TOE1, TOMM40, TOP1, TOR1A, TOR1AIP1, TP53BP2, TP63, TP73, TPI1, TPM2, TPP2, TPR, TPT1, TPX2, TRAF2, TRAF3, TRAF6, TRAP1, TRIM23, TRIM27, TRIM32, TRIM63, TSC1, TSC2, TSG101, TSLP, TSPO, TSPYL1, TTLL12, TTN, TUBA1C, TUBA4A, TUBB, TUBB3, TUBB4B, TWF1, TWIST1, TWNK, TXNDC5, TXNRD2, TYR, UBAC1, UBB, UBE2I, UBE2T, UBE3A, UBL4A, UBR5, UCP1, UCP2, UGCG, UGDH, ULK2, UNG, UPF1, USO1, USP1, USP15, USP22, USP29, USP33, USP48, USP5, USP8, USP9X, UTRN, UXT, VAMP2, VCAM1, VCAN, VCL, VDR, VEGFA, VEGFC, VHL, VIP, VMA21, VPS33A, VPS35, VTN, VWF, WARS1, WAS, WEE1, WNK1, WRN, WSB1, WWOX, XPC, XPO1, XRCC1, XRN2, YARS1, YARS2, YBX3, YES1, YWHAH, ZBTB10, ZBTB20, ZBTB35, ZC3HAV1, ZFX, ZMPSTE24, ZNF568, ZNF598, ZNG1A, ZW10

Column: Table8.xlsx-Sheet_1-Glycolysis_related_genes_AND_Phosphorylation_related_genes_AND_Ferroptosis_related_genes_NOT_DEGs_NOT_Immune_escape_related_genes
Genes (274): ABCF3, ABRAXAS2, ACO1, ACSL1, ACSL4, ADSS2, ALAS2, ALDH3A2, ALDH7A1, ALDOA, ALG3, ALKBH5, ALYREF, ANP32A, ATF6, ATG7, ATIC, ATP5F1A, ATP5F1B, ATP6V1E1, AURKA, BACH1, BEX1, BNIP3, BNIP3L, CAPG, CBS, CBX5, CCT5, CDO1, CERS6, CFL1, CHPF, CIRBP, CISD1, CISD2, CNBP, CNTNAP4, COPE, COPG2, COX4I1, COXFA4, CPEB4, CRY1, CRY2, CTSZ, CYLD, DAZAP1, DCD, DECR1, DECR2, DHX9, DIAPH3, DLST, DLX2, DNAJA1, DNAJA2, DNAJC7, DNM1L, DPYSL2, DUT, EIF2AK3, EIF3H, EIF4A1, EIF5, ERH, EWSR1, FABP1, FAM120A, FBXO31, FDFT1, FGF21, FGFR4, FH, FHL2, FOXA2, FOXC1, FOXK1, FOXK2, FOXP1, FTL, FUNDC1, G3BP1, GLS2, GNB1, GNB3, GOLPH3, GOT1, GPX2, GPX3, GPX4, GSDMD, GSTZ1, H1-10, H1-3, H1-4, H1-5, HAMP, HAT1, HCAR1, HCRT, HECTD3, HK2, HMGB3, HMGN1, HNRNPA3, HRNR, HSPB1, HSPG2, IARS1, IGF2BP2, IREB2, ITIH3, KAT2A, KBTBD3, KHDRBS1, KIAA1614, KRT1, KRT2, KRT9, KSR2, LAMTOR5, LASP1, LCN2, LIFR, LPCAT1, LPCAT3, LPIN3, LTBP4, MAGED2, MAP4, MBOAT7, MCU, ME1, METTL14, METTL16, MEX3A, MT1G, MTCH1, MYL6B, NAT10, NEDD4L, NET1, NGB, NNT, NOL10, NOLC1, NOX1, NR1H4, OGDH, OGT, P4HA1, PANX1, PARK7, PCBP2, PDCD10, PDK4, PDP2, PFN2, PHB1, PINK1, PKN2, PLA2G6, PLIN2, PLXNA4, POR, PPARA, PPIF, PRDX2, PRDX6, PRMT9, PROK2, PRPF8, QSOX1, RAB14, RBBP7, RBMX, RCN2, REST, RPA2, RPL10, RPL11, RPL13A, RPL15, RPL24, RPL26, RPL30, RPL34, RPL36A, RPL38, RPL5, RPL7, RPL7A, RPL8, RPLP2, RPS13, RPS23, RPS3A, RPS7, RPSA, RTL1, RUFY1, RUFY3, RUVBL1, SCD, SELENBP1, SEMA5A, SF3B1, SF3B2, SIAH2, SIRT3, SIRT6, SLC11A2, SLC25A10, SLC25A31, SLC27A4, SLC2A12, SLC38A1, SLC38A5, SLC39A14, SNRPA, SNRPA1, SNRPB, SNRPC, SNRPD1, SNRPD2, SNRPF, SNU13, SPC25, SPTLC1, SQLE, SQOR, SRSF2, SRSF8, SSBP1, STC1, STC2, STOM, TAGLN, TBC1D5, TECR, TEX264, TIGAR, TMED10, TMED8, TOMM20, TRIM11, TRIM26, TRIM46, TRIM47, TRIM59, TRPV1, TRPV4, TTBK2, TUBA4B, TUBB4A, TXNIP, UBE2O, UCHL3, UCHL5, ULK1, USF2, USP35, USP44, VDAC1, VDAC2, VDAC3, VIRMA, WBP11, WDR76, WTAP, YTHDC1, YWHAZ, ZNF350

Column: Table8.xlsx-Sheet_1-Immune_escape_related_genes_AND_Phosphorylation_related_genes_AND_Ferroptosis_related_genes_NOT_DEGs_NOT_Glycolysis_related_genes
Genes (123): ACTR1B, ALOX15, ALOX15B, ALOX5, ANKRD1, ANO6, ARMC5, ARPC1A, ASAH2, ASXL2, ATG16L1, BCAP31, BGN, CALCOCO2, CASP2, CASP6, CCNB1, CD59, CDH4, CDK12, CELF2, CEP290, CHMP5, CIAO2A, CLTB, COL5A1, COMMD10, COQ2, CP, CUL4A, DKK1, DNAJB6, DPP4, DUOX1, DUSP4, EFEMP1, ERVW-1, ETV4, FAT1, FBLN1, FBXO45, FGF4, FOXI3, FXN, GABARAPL1, GADD45A, GATA3, GCH1, GCLM, GFRA1, GGT1, GOLGA4, GRN, HCFC2, HECW1, HILPDA, HMGCL, ICAM1, ID1, IL2, IRF8, ITGA6, ITGB5, ITGB8, KCTD10, KDM5C, KLF11, KRT5, LACTB, LILRB1, MAFG, MAL2, MALT1, MAP1LC3C, MDM4, MEF2C, MEN1, MERTK, MFGE8, MGST1, MMP2, MUC20, MYL12A, NLRP2, NOTCH2, NUPR1, PCSK9, PEBP1, PIR, POLQ, POLR2E, PRKCB, PRMT7, PSME1, RBCK1, RNF182, RPA3, RPS12, SC5D, SCARA5, SGK2, SHARPIN, SIGLEC9, SLC27A5, SNAP29, SOCS1, SPAST, STEAP3, TAX1BP1, TBX5, TCEA1, TGFBR1, TIMP2, TNFSF9, TRIM3, TRIM54, TRIM69, UBE2D2, UBE2K, UBR2, UFL1, VAMP8, YTHDC2

Column: Table8.xlsx-Sheet_1-DEGs_AND_Glycolysis_related_genes_AND_Immune_escape_related_genes_AND_Phosphorylation_related_genes_NOT_Ferroptosis_related_genes
Genes (5): CCR5, CCR7, IRF4, PIK3CG, TNFRSF9

Column: Table8.xlsx-Sheet_1-Glycolysis_related_genes_AND_Immune_escape_related_genes_AND_Phosphorylation_related_genes_AND_Ferroptosis_related_genes_NOT_DEGs
Genes (406): ABCC1, ACADSB, ACSL3, ACTB, ACTBL2, ACTC1, ACTR2, ADAR, ADCY10, ADIPOR1, ADORA2A, AHCY, AIFM1, AKR1C3, AKT1, ALB, ALDH1A1, ALDH1A3, ANXA1, ANXA2, ANXA5, APEX1, APOC1, APOE, APP, AR, ARCN1, ARG2, ATF3, ATF4, ATG5, ATM, BAMBI, BANF1, BAP1, BCL2, BECN1, BIRC5, BMAL1, BRAF, BRD4, BSG, C1QBP, CA9, CAD, CASP8, CAV1, CBX3, CCL5, CCT3, CCT4, CCT6A, CCT8, CD274, CD276, CD36, CD44, CDC25A, CDC42, CDH2, CDK1, CDKN1A, CDKN2A, CEACAM5, CEBPA, CENPF, CFTR, CHEK2, CKB, COPA, COPB1, COPB2, COPG1, CPT1A, CREB1, CTH, CTNNB1, CTNND1, CTSB, CUL4B, CXCR4, CYBB, CYGB, DCAF8, DDB1, DHCR7, DLD, DNMT1, DNMT3B, EEF1A1, EEF2, EFTUD2, EGFR, EGLN1, EHHADH, ELAVL1, ELOB, ELOC, ENO1, ENO2, EP300, EPAS1, EPHA2, ERBB2, ERCC6, ERN1, ESR1, ETFA, EZH2, FABP4, FANCD2, FARSB, FASN, FBXW7, FGFR1, FKBP8, FMR1, FOXO1, FPR2, FSCN1, FTH1, FUS, FXR1, G6PD, GCN1, GJA1, GNAS, GPD2, GPI, GPM6A, GPX1, GSK3B, GSS, GSTM3, GSTP1, H1-2, H2AC1, H2AC21, H2AX, H2BC12, H4C1, HADHA, HADHB, HELLS, HIF1A, HLF, HMGB1, HMGCR, HMOX1, HNF4A, HNRNPA1, HNRNPA2B1, HNRNPC, HNRNPD, HNRNPL, HNRNPM, HP, HSP90AA1, HSP90B1, HSPA5, HSPA8, HSPA9, HUWE1, IDH1, IDH2, IDO1, IFNG, IGF2BP1, IGF2BP3, IGFBP7, IKBKG, IL1B, IL4I1, IL6, INSR, IRF1, ITCH, JUN, KAT5, KDM1A, KDM4A, KEAP1, KLF2, KMT2D, KPNA2, KPNB1, KRAS, KRT10, KRT17, KRT18, KRT19, LAMP2, LDHA, LDHB, LGALS1, LGALS3, LGMN, LMNB1, LONP1, LPIN1, LRPPRC, LTF, MAP1LC3A, MAP1LC3B, MAP3K5, MAPK1, MAPK3, MAPK8, MAPT, MAT2A, MBTPS1, MDH1, MDH2, MDM2, METTL3, MIF, MPO, MTOR, MUC1, MUC16, MYB, MYC, MYCN, MYH10, MYH9, MYOF, NACA, NAMPT, NAP1L1, NAP1L4, NDFIP1, NDUFS7, NEDD4, NF2, NFE2L1, NFE2L2, NFKB1, NFKBIA, NLRP3, NOX4, NPEPPS, NPM1, NQO1, NSUN2, NTRK1, OTUB1, PCBP1, PCBP3, PCMT1, PCNA, PDCD1, PDGFRB, PDIA3, PDIA4, PDIA6, PDSS2, PFKFB3, PGAM1, PGAM5, PGK1, PGRMC1, PHGDH, PIM1, PKM, PLAUR, PML, POLR2B, POU2F2, PPARGC1A, PPP2CA, PRDX1, PRKAA1, PRKAA2, PRKCSH, PRMT1, PRMT5, PRNP, PSAP, PSEN1, PSMA1, PSMD8, PTBP1, PTEN, PTGS2, PYCR1, RAB13, RACK1, RB1, RBBP4, RBM10, RBX1, RELA, RIPK1, RIPK3, RNF31, RPLP0, RPS15, RPS2, RPS27A, RPS3, RPS4X, RPS6, RSL1D1, RUNX3, RUVBL2, S100A4, SENP1, SETD7, SETDB1, SFTA3, SHC1, SHH, SIRT1, SKP2, SLC1A5, SLC25A13, SLC3A2, SLC7A11, SMARCA4, SMC3, SNAI2, SNCA, SND1, SOCS2, SOD1, SOD2, SOX2, SP1, SPARC, SPCS2, SPHK1, SPI1, SPP1, SQSTM1, SREBF1, STAT3, STING1, STK11, STOML2, STUB1, STYK1, SUMO1, SYVN1, TAF15, TALDO1, TBK1, TET2, TF, TFAP2A, TFRC, TGFB1, TGFB2, TIMP1, TLR4, TNF, TNFAIP3, TNFSF11, TNPO1, TP53, TPM1, TPM3, TPM4, TRIB3, TRIM21, TRIM28, TRIM36, TRPM7, TUBA1A, TUBA1B, TUG1, TXN, TXNRD1, TYMS, TYRO3, UBA1, UBC, UBE2C, UBE2D3, UBE2N, UCHL1, UHRF1, USP10, USP11, USP14, USP7, VAPA, VAPB, VCP, VIM, WDR5, WWTR1, XBP1, XRCC5, XRCC6, YAP1, YBX1, YME1L1, YTHDF1, YTHDF2, YTHDF3, YWHAB, YWHAE, YWHAG, YY1, ZEB1, ZFP36
